Paper: PMC13711881
Gene lists read by software from the paper's tables and supplementary files (Rummagene). Names were converted to human gene symbols, whatever the organism studied; row order is not kept.

Column: 13195_2026_2180_MOESM1_ESM.docx-3-Biomarker; 13195_2026_2180_MOESM1_ESM.docx-4-Biomarker; 13195_2026_2180_MOESM1_ESM.docx-5-Biomarker
Genes (114): ACHE AGRN ANXA5 APOE ARSA BACE1 BASP1 BDNF CALB2 CCL11 CCL13 CCL17 CCL2 CCL22 CCL26 CCL3 CCL4 CD40LG CD63 CHI3L1 CHIT1 CNTN2 CRH CRP CSF2 CST3 CX3CL1 CXCL1 CXCL10 CXCL8 DDC ENO2 FABP3 FCN2 FGF2 FLT1 FOLR1 GDF15 GDI1 GDNF GFAP GOT1 HBA1 HTT ICAM1 IFNG IGF1R IGFBP7 IL10 IL13 IL15 IL16 IL17A IL18 IL1B IL2 IL33 IL4 IL5 IL6 IL6R IL7 IL9 KDR KLK6 MAPT MDH1 MME MSLN NGF NPTX1 NPTX2 NPTXR NPY NRGN PARK7 PDGFRB PDLIM5 PGF PGK1 POSTN PRDX6 PSEN1 PTN REST RUVBL2 S100A12 S100B SAA1 SFRP1 SFTPD SLIT2 SMOC1 SNAP25 SNCA SNCB SOD1 SQSTM1 TAFA5 TARDBP TEK TIMP3 TNF TREM1 TREM2 UBB UCHL1 VCAM1 VEGFA VEGFD VGF VSNL1 YWHAG YWHAZ
